Paper: PMC11640979
Gene lists read by software from the paper's tables and supplementary files (Rummagene). Names were converted to human gene symbols, whatever the organism studied; row order is not kept.

Column: ijms-25-12706.nxml-Table_1-Sample_2
Genes (7): KRT14, KRT8, KRT10, KRT13, KRT4, KRT15, KRT5
